Paper: PMC7321885 (part 1 of 6)
Source: Rummagene, which extracts columns of genes from supplementary tables. Genes are given as human symbols even where the study used another organism, and not in the table's order.

Column: mmc2.xlsx-CD8ENTPD1-names
Caption: least one cluster (adjusted P value (Padj) < 0.05, |log2(fold change, FC)| > 0.5) (**Table S2**)  Table S2. Differentially Expressed Marker Genes for Each CD8+ Population (versus All Other CD8+ Populations), Each CD4+ Population (versus All Other CD4+ Populations), or for Each CD4+ Population between Tumor and Non-malignant Compartments, Identified Using Scanpy on Single Cells, Related to Figures 1, 2, 3, and 4
Genes (975): ABI1 ABRACL ABT1 ACAA2 ACAP1 ACP1 ACP5 ACTB ACTG1 ACTR3 ADH5 ADIPOR1 ADRM1 AFAP1L2 AHI1 AIP AKAP13 AKAP5 AKIRIN2 AKR1B1 ALDOA ALG5 ALOX5AP ANAPC11 ANAPC16 ANKRD28 ANP32A ANXA11 ANXA5 ANXA6 ANXA7 AP2M1 AP2S1 APBB1IP APOBEC3C APOBEC3G APRT ARF1 ARF5 ARF6 ARHGDIA ARHGDIB ARID5B ARL3 ARL6IP4 ARL6IP5 ARL6IP6 ARLN ARPC1B ARPC2 ARPC3 ARPC4 ARPC5 ARPP19 ASXL2 ATF6B ATP5F1A ATP5F1B ATP5F1C ATP5F1D ATP5F1E ATP5IF1 ATP5MC1 ATP5MC2 ATP5MC3 ATP5ME ATP5MF ATP5MG ATP5MK ATP5PB ATP5PD ATP5PF ATP5PO ATP6AP1 ATP6AP2 ATP6V0B ATP6V0E1 ATP6V0E2 ATP6V1F ATRAID AURKAIP1 B2M BABAM1 BAG3 BANF1 BATF BAX BBLN BCAP31 BCAS4 BCL2L11 BHLHE40 BIN1 BLOC1S1 BNIP3L BRK1 BSG BST2 BTF3 BTG3 BUB3 BUD31 C11orf58 C12orf57 C12orf75 C19orf53 CACYBP CALCOCO2 CALM3 CALR CANX CAP1 CAPG CAPZA2 CAPZB CARD16 CARHSP1 CARS1 CASP1 CASP4 CAT CBLB CBX3 CCDC107 CCDC174 CCDC91 CCL3 CCL5 CCND2 CCNDBP1 CCNI CCT3 CCT4 CCT6A CCT8 CD164 CD2 CD247 CD27 CD2BP2 CD37 CD38 CD3D CD3E CD3G CD52 CD53 CD63 CD7 CD70 CD74 CD82 CD8A CD8B CD9 CD96 CD99 CDC123 CDC42 CDK2AP2 CDKN2C CEBPD CELF2 CFAP20 CFL1 CFLAR CHCHD10 CHCHD2 CHMP2A CHMP4A CHMP5 CHN1 CHST12 CHURC1 CIAO2B CIB1 CIRBP CKLF CLEC2B CLEC2D CLIC1 CLIC3 CLTA CLTB CMTM3 CMTM6 CNBP CNPY2 COA3 COMMD3 COMMD6 COMMD7 COMMD8 COPE COPS9 COPZ1 COQ10B CORO1A COTL1 COX14 COX17 COX4I1 COX5A COX5B COX6A1 COX6B1 COX6C COX7A2 COX7A2L COX7B COX7C COX8A COXFA4 CPNE1 CPNE2 CRIP1 CSDE1 CSK CSNK2B CTLA4 CTSA CTSC CTSD CTSS CTSW CUEDC2 CXCL13 CXCR6 CYBA CYBC1 CYC1 CYTIP DAD1 DAPK2 DAZAP2 DBI DBNL DCTN2 DCTN3 DCXR DDRGK1 DDT DDX24 DEF6 DEGS1 DEK DGUOK DHRS7 DNAJB6 DNAJC7 DNAJC8 DNPH1 DOK2 DPP7 DPY30 DR1 DRAP1 DUSP10 DUSP11 DUSP4 DUSP5 DUT DYNLL1 DYNLRB1 ECH1 ECHS1 ECI2 EDF1 EEF1D EID1 EIF1AY EIF2S2 EIF3F EIF3G EIF3H EIF3I EIF3J EIF3K EIF3M EIF4E EIF6 ELF1 ELOB ELOF1 EMB EMC4 EMC6 EMC7 ENO1 ENSA ENTPD1 ERGIC3 ERH ETFB ETHE1 ETS1 EVI2A EVI2B EVL EWSR1 FABP5 FAM3C FASLG FBXO7 FBXW5 FDPS FERMT3 FGFR1OP2 FIBP FIS1 FKBP11 FKBP1A FKBP3 FKBP5 FKBP8 FRG1 FTL FUT8 FXYD5 FYB1 G3BP2 GABARAP GADD45G GADD45GIP1 GALM GALNT2 GAPDH GATA3 GBP2 GBP5 GCHFR GDI2 GEM GET3 GFUS GHITM GLIPR1 GLRX GMFG GNAI2 GNG5 GNLY GOLGA4 GOLGA7 GPBP1 GPR171 GPSM3 GPX4 GSDMD GSTK1 GSTO1 GSTP1 GTF3A GTF3C6 GYPC GZMA GZMB GZMH H1-10 HADHA HADHB HAVCR2 HCLS1 HCST HDDC2 HERPUD1 HEXA HIF1A HIGD2A HINT1 HINT2 HLA-A HLA-B HLA-C HLA-DMA HLA-DPA1 HLA-DPB1 HLA-DQA1 HLA-DQA2 HLA-DQB1 HLA-DRA HLA-DRB1 HLA-DRB5 HLA-F HM13 HMGB1 HMGB2 HMGN1 HMGN3 HNRNPA0 HNRNPA1 HNRNPA2B1 HNRNPA3 HNRNPC HNRNPDL HNRNPF HNRNPK HNRNPM HNRNPR HOPX HP1BP3 HPGD HPRT1 HSBP1 HSD17B10 HSP90B1 HSPA1A HSPB1 IAH1 ICAM3 ICOS ID2 ID3 IDH2 IFI16 IFI27L2 IFI35 IFI6 IFITM10 IFNG IGFLR1 IK IL2RA IL2RB IL2RG IL32 ILF2 IP6K2 IQGAP1 ISCU ISG15 ITGA1 ITGA4 ITGAE ITGB7 ITM2A ITM2B IVNS1ABP JAKMIP1 JAML JTB KIF5B KLRC1 KLRC2 KLRD1 KMT2E KRT86 KRTCAP2 LAG3 LAMTOR1 LAMTOR2 LAMTOR5 LAPTM5 LARP7 LAT LAYN LBH LBR LCK LCP1 LDHB LDLRAD4 LEPROTL1 LGALS1 LGALS3 LIMD2 LIMS1 LMAN2 LPXN LRPAP1 LSM10 LSM2 LSM3 LSM4 LSM7 LSP1 LY6E LYST M6PR MACROH2A1 MAD2L2 MAGED2 MAP1LC3B MAP2K2 MAP4K1 MAPRE1 MAST4 MAT2B MDH1 MDH2 MEAF6 MESD METTL26 METTL9 MICOS10 MIEN1 MIF MIF4GD MLF2 MMADHC MOB1A MOB4 MPC1 MPC2 MPG MPLKIP MPRIP MPST MRPL33 MRPL34 MRPL36 MRPL41 MRPL47 MRPL51 MRPL52 MRPL57 MRPS21 MRPS34 MRPS6 MSN MT1X MT2A MTDH MTHFD2 MYDGF MYL12A MYL12B MYL6 MZB1 MZT2B NAA38 NAB1 NACA NAMPT NAP1L1 NAP1L4 NAXE NBEAL1 NBL1 NCOR1 NDFIP2 NDUFA1 NDUFA11 NDUFA12 NDUFA13 NDUFA2 NDUFA3 NDUFA6 NDUFAB1 NDUFB1 NDUFB10 NDUFB11 NDUFB2 NDUFB3 NDUFB4 NDUFB5 NDUFB7 NDUFB9 NDUFC1 NDUFC2 NDUFS5 NDUFS6 NDUFS7 NDUFS8 NDUFV2 NEDD8 NEDD9 NELL2 NFKBIZ NICOL1 NINJ1 NKG7 NME3 NOP10 NPM1 NR3C1 NSD3 NT5C NUCB1 NUCKS1 NUDC NUDT21 NUDT5 OAZ1 OCIAD1 OCIAD2 OS9 OSBPL8 OST4 OSTC OSTF1 OXNAD1 P2RY10 P4HB PA2G4 PAG1 PAIP2 PAPOLA PARK7 PARP1 PARVG PAXX PCBP1 PCBP2 PCED1B PCMT1 PDCD1 PDCD10 PDCD6 PDCL3 PDE4D PDHB PDIA3 PDIA6 PEBP1 PELI1 PELO PET100 PFDN2 PFDN4 PFN1 PGAM1 PGK1 PHLDA1 PHPT1 PHYKPL PIK3IP1 PIN1 PIN4 PKM PLAAT3 PLAAT4 PLPP1 PMAIP1 PMF1 PNISR PNKD POLD4 POLR2E POLR2G POLR2J POLR2L POLR3GL POMP PPA1 PPCS PPDPF PPHLN1 PPIA PPIB PPIG PPM1B PPP1CA PPP1R12A PPP1R18 PPP1R2 PPP1R7 PPP2CA PPP2R1A PPP4C PRDM1 PRDX1 PRDX2 PRDX3 PRDX5 PRDX6 PRELID1 PRF1 PRKAR1A PRKCH PRMT1 PRR13 PRRC2C PSENEN PSMA1 PSMA4 PSMA5 PSMA7 PSMB1 PSMB10 PSMB2 PSMB3 PSMB6 PSMB7 PSMB8 PSMB9 PSMC2 PSMC3 PSMC5 PSMD11 PSMD13 PSMD14 PSMD4 PSMD7 PSMD8 PSMD9 PSME1 PSME2 PTGES3 PTMS PTPN22 PTPN6 PTPRA PTPRCAP PTTG1 PUF60 PYCARD PYURF RAB11B RAB27A RAB5IF RAB7A RAB8A RABAC1 RAC1 RAC2 RAD21 RAD23A RALA RALY RAN RANBP1 RAP1A RAP1B RASAL3 RBBP4 RBCK1 RBM8A RBPJ RBX1 REEP5 RER1 REX1BD REXO2 RGL4 RGS1 RGS10 RGS2 RHBDD2 RHOA RHOB RHOC RNF167 RNF7 ROCK1 ROMO1 RPA3 RPL12 RPL29 RPN2 RPS10 RPS11 RPS19BP1 RPS27L RSBN1L RTF1 RTF2 RTRAF S100A11 S100A4 S100A6 SAMSN1 SAP18 SCAND1 SCCPDH SCP2 SCPEP1 SDCBP SDF2 SDF2L1 SDF4 SDHB SDHC SDHD SEC11A SEC61B SEC61G SEC62 SELENOH SELENOT SELENOW SERBP1 SERF2 SERPINB1 SF3B1 SF3B5 SF3B6 SH2D2A SH3BGRL SH3BGRL3 SH3BP1 SIRPG SIT1 SIVA1 SKAP1 SKP1 SLA2 SLC25A11 SLC25A3 SLC25A5 SLC3A2 SLTM SMC3 SMC4 SMCO4 SMIM26 SNAP47 SNRNP40 SNRPB SNRPD1 SNRPD2 SNRPD3 SNRPE SNRPF SNRPG SNU13 SNW1 SNX17 SNX3 SNX9 SOD1 SON SOX4 SP100 SP140 SPCS1 SPCS2 SPCS3 SPRY1 SQOR SRGAP3 SRGN SRI SRP14 SRP19 SRP9 SRSF11 SRSF9 SSNA1 SSR2 SSR4 ST13 STAT3 STING1 STMN1 STMP1 STRAP STUB1 STXBP2 SUB1 SUMO1 SUMO2 SUMO3 SUPT3H SURF4 SUSD3 SYNGR2 SYTL2 TAF9 TALDO1 TANK TAP1 TARS1 TAX1BP1 TBC1D10C TBC1D4 TBCB TCEA1 TERF2IP TGIF1 THRAP3 THYN1 TIGIT TIMM13 TIMM8B TIMMDC1 TLN1 TM2D3 TMA7 TMBIM6 TMCO1 TMED10 TMED2 TMED9 TMEM147 TMEM14A TMEM14B TMEM14C TMEM160 TMEM165 TMEM179B TMEM230 TMEM258 TMEM50A TMEM59 TMEM9B TMSB4X TMX1 TMX4 TNFRSF18 TNFRSF9 TNFSF10 TNFSF4 TPI1 TPM3 TPR TRAF3IP3 TRAPPC1 TRAT1 TRMT112 TSEN54 TSHZ2 TSPAN13 TSPO TSTD1 TTC1 TWF2 TXN TXN2 TYMP U2AF1 UBB UBC UBE2D2 UBE2D3 UBE2I UBE2L3 UBE2L6 UBE2N UBL5 UBXN1 UBXN4 UCP2 UFC1 UGP2 UQCR10 UQCRB UQCRC2 UQCRFS1 UQCRH UQCRQ URM1 VAMP2 VAMP5 VAMP8 VAPA VASP VCAM1 VCF1 VCP VDAC1 VMA21 VPS26A VPS28 VPS29 WDR1 WDR33 WDR83OS XRCC5 XRCC6 XRN2 YEATS4 YIF1A YTHDF2 YWHAB YWHAE YWHAH YWHAQ ZBTB1 ZCRB1 ZMAT2 ZNF683 ZNF706 ZNHIT1 ZNHIT3

Column: mmc2.xlsx-CD8NAIVE-names
Genes (976): ABCF1 ABHD14B ABHD17B ABI3 ABT1 ADA ADAR ADAT1 ADI1 ADPRS AIM2 AKAP9 AKIRIN1 AKNA ALDOA ALG13 ALG2 ALKBH5 AMD1 AMZ2 ANAPC4 ANK3 ANKRD12 ANKRD39 ANXA1 AOAH AP1AR AP3B1 AP3S1 APMAP APOBEC3G ARAP2 ARF1 ARF4 ARF6 ARHGAP4 ARHGAP9 ARHGDIB ARID4B ARID5A ARID5B ARL4D ARL5B ARL6IP1 ARL6IP4 ARMCX3 ARPC1A ASCC3 ASF1A ASNSD1 ATF7IP ATG12 ATG3 ATP1A1 ATP1B3 ATP5F1B ATP5F1E ATP5MJ ATP6V0E1 ATP6V1A ATP6V1E1 ATP6V1G1 ATRX ATXN1 ATXN7 AUTS2 B2M B3GNT2 BAG4 BANP BAZ1A BBS7 BCAS2 BCL11B BCL2A1 BCL7B BID BLOC1S4 BNIP3L BPGM BRD1 BRD2 BSDC1 BTF3 BTG1 BTG3 BTN3A1 BUD31 C14orf119 C15orf61 C1orf122 C1orf52 C5orf63 C9orf78 CAB39 CALM1 CALM2 CALR CAPN2 CARD8 CASP3 CASP4 CBFA2T2 CCAR2 CCDC12 CCDC167 CCDC59 CCDC82 CCL4L1 CCL5 CCNG1 CCNH CCNK CCNL1 CCR5 CCR7 CCS CCSER2 CCT5 CD27 CD28 CD37 CD3E CD44 CD47 CD48 CD5 CD74 CD81 CD84 CD8A CD8B CD99 CDC42SE2 CEMIP2 CEP120 CFAP298 CFL1 CGGBP1 CHCHD2 CHD2 CHI3L2 CHIC2 CHMP1B CHMP4A CHORDC1 CHRAC1 CHST11 CHST7 CIAO2B CIB1 CKAP2 CLDND1 CLEC2B CLIP4 CLK3 CLP1 CLTB CMC1 CMC2 CMTM7 CNBP CNOT2 CNOT6L COA1 COIL COMMD6 COPA COPB1 COPS8 COQ10A COTL1 COX14 COX5B COX7A2 COX7C CPNE7 CPSF6 CREB3 CREM CRIP1 CRNKL1 CRTAM CST7 CSTB CTDSP2 CUTA CWC25 CXCR3 CXCR4 CXCR5 CYBA CYCS CYTH3 CYTIP DCAF5 DCTN6 DDT DDX17 DDX24 DDX27 DDX3X DDX42 DDX5 DDX54 DDX6 DDX60 DEF6 DEK DENND2D DHRS1 DHX36 DIMT1 DKK3 DNAJA1 DNAJA2 DNAJB6 DNAJB9 DNAJC2 DNM2 DOCK8 DR1 DTD1 DTHD1 DUSP2 DUSP4 DYNLT1 EAPP EED EEF1A1 EEF1D EEF2 EEIG1 EFNA4 EFR3A EGLN2 EHD1 EIF1 EIF1B EIF3G EIF3K EIF4A1 EIF4A2 EIF4A3 EIF4E EIF4E2 EIF4EBP1 EIF5 ELF1 ELMO1 ELOF1 ELOVL5 EMC3 EMD EML4 ENC1 ENY2 EOMES EPHA4 EPM2AIP1 ETS1 EVI2B EXOC7 EXOSC1 EXOSC9 EZR F2R FABP5 FAM107B FAM162A FAM177A1 FAM53C FANCA FAS FAU FBXO32 FBXO34 FBXO7 FCMR FDX1 FGFR1OP2 FHIP2A FNBP1 FOXP1 FRAT2 FRMD4B FTH1 FYN FYTTD1 G2E3 G3BP1 GABARAP GABARAPL1 GABARAPL2 GADD45GIP1 GAK GALM GALNT11 GCC2 GCH1 GCHFR GGA2 GIMAP1 GIMAP4 GIMAP5 GIMAP7 GLMN GLS GMFG GNAS GNB2 GNL3 GOLGA7 GOLT1B GORASP2 GPBP1 GPCPD1 GPR132 GPR183 GRPEL1 GSKIP GSPT1 GSTK1 GTF2B GUK1 GXYLT1 GYG1 GZMA GZMK GZMM H1-4 H2AZ1 H2AZ2 H3-3B HAT1 HAUS3 HBP1 HDHD3 HELB HERPUD1 HERPUD2 HIF1A HIGD2A HINT1 HLA-A HLA-B HLA-C HLA-DMA HLA-DPA1 HLA-DPB1 HLA-DQA1 HLA-DQA2 HLA-DQB1 HLA-DRA HLA-DRB1 HLA-DRB5 HLA-E HLA-F HLA-G HMGA1 HMGB2 HMOX2 HNRNPA1 HNRNPC HNRNPLL HNRNPU HPRT1 HSPA5 HSPA8 ICAM3 IDI1 IDS IFI16 IFITM1 IFNGR1 IFRD1 IFT25 IL10RA IL10RB IL16 INTS4 IP6K1 IQGAP2 IREB2 IRF1 IRF2BP2 ISCA1 ISCU ISG15 ISG20 ITGA5 ITM2A ITM2B ITM2C ITPRIP JADE2 JMJD1C JMJD6 JOSD1 JPT1 JUNB JUND KARS1 KIAA0586 KIF5B KLC1 KLF3 KLHL7 KLRF1 KLRG1 KMT2E KPNA2 KYAT3 LAMTOR4 LAPTM4A LAPTM5 LBH LCMT1 LCP1 LDHA LEPROTL1 LETMD1 LIMD2 LINS1 LITAF LIX1L LMBR1L LMNA LMNB1 LPCAT1 LRIG1 LTN1 LXN LY9 LYAR LYSMD2 LYST MAF1 MANF MAP1LC3A MAP3K8 MAPK1 MAPK1IP1L MARCKSL1 MAT2A MAX MAZ MBD5 MBNL1 MCL1 MCOLN2 MCUB MED10 MED26 MED28 MED29 MED4 MED8 MGAT4A MIA3 MIEF1 MIER1 MKRN1 MLF1 MMADHC MOB4 MORF4L1 MPP7 MRFAP1 MRPL1 MRPL10 MRPL20 MRPL32 MRPL47 MRPL57 MTERF4 MTFP1 MYADM MYL12B N4BP1 NAA50 NAB1 NAE1 NAMPT NANS NAT1 NCBP3 NCF1 NDEL1 NDUFA1 NDUFB10 NDUFB2 NDUFS2 NDUFS5 NECAP2 NEK7 NELFCD NFATC2 NIN NINJ2 NKG7 NOL7 NOP53 NOP56 NOP58 NPM1 NR1H2 NRBP1 NSMCE3 NUB1 NUCB2 NUCLEOLIN NUDT16L1 NUFIP2 NUP98 OASL OAT OAZ1 OCIAD2 OGT OPTN ORAI1 ORMDL1 OSBPL7 OSER1 OST4 OTULIN OTULINL OXSR1 P4HTM PABPC1 PAF1 PAFAH1B1 PAIP2 PASK PATL2 PCGF5 PCM1 PDCD4 PDCL3 PDE4B PDE7A PDHB PET100 PGRMC2 PIK3R1 PILRB PIM3 PIP4K2A PITHD1 PITPNC1 PJA1 PLAAT3 PLAAT4 PLEKHA5 PLP2 PMAIP1 PMF1 PNO1 PNPLA8 PNRC1 POLR2B POMP PPDPF PPIL4 PPM1G PPP1CB PPP1CC PPP1R12A PPP1R14B PPP1R16B PPP1R2 PPP2CA PPP2R5A PPP2R5C PRELID3B PRKCQ PRKD2 PRKRA PRKX PRPF38B PRPS1 PRXL2C PSMA7 PSMB5 PSMB6 PSMC1 PSMC4 PSMD13 PSME1 PSME2 PSTPIP1 PTAR1 PTGES3 PTMA PTP4A2 PTPMT1 PTPRC PTPRCAP PTPRE PUM3 PVRIG PWP2 PWWP2A PYHIN1 RAB18 RAB1A RAB21 RAB9A RABIF RACK1 RALA RALGAPA1 RAMAC RAN RANBP3 RAP1A RASGRP1 RBM18 RBM22 RBM38 RBM39 RBM7 RBM8A RBMX RCAN3 RDH11 REL RFK RFTN1 RGCC RGL4 RGS1 RHBDD2 RHEB RHOG RHOH RIC8A RILPL2 RIOK1 RIPK2 RLF RLIG1 RMP64 RNASET2 RNF114 RNF125 RNF126 RNF138 RNF139 RNF145 RNF149 RNF168 RNF19A RNF38 RNF7 RPAIN RPF1 RPL10 RPL10A RPL13 RPL13A RPL14 RPL15 RPL17 RPL18 RPL18A RPL19 RPL23 RPL23A RPL24 RPL26 RPL27 RPL27A RPL28 RPL3 RPL30 RPL31 RPL35A RPL36 RPL36AL RPL38 RPL4 RPL41 RPL5 RPL7A RPL7L1 RPL8 RPL9 RPLP0 RPLP1 RPLP2 RPN1 RPP21 RPS10 RPS12 RPS13 RPS14 RPS15 RPS15A RPS16 RPS18 RPS2 RPS20 RPS23 RPS24 RPS25 RPS26 RPS27 RPS28 RPS29 RPS3 RPS3A RPS5 RPS7 RPS8 RPS9 RPSA RPSA2 RRBP1 RSBN1 RSL24D1 RSRP1 RUNX3 RWDD1 RXRB SAFB2 SAMD3 SAP18 SAR1A SARAF SAT1 SBDS SC5D SCAF11 SCRN2 SDCBP SDE2 SDHA SDHD SEC11C SEC61B SECISBP2 SELENOK SELENOM SELPLG SENP7 SERBP1 SERP1 SERTAD3 SESN2 SET SETD2 SF1 SF3A2 SF3B6 SFI1 SFMBT2 SFPQ SFSWAP SFT2D2 SH2D1A SH2D2A SH3GLB1 SH3KBP1 SHFL SHOC2 SIAH2 SIGIRR SIK1 SIKE1 SIRT1 SKAP2 SKIL SKP1 SLA SLAMF7 SLBP SLC16A1 SLC1A4 SLC25A33 SLC25A4 SLC25A6 SLC2A3 SLC38A1 SLC3A2 SLC71A1 SLC7A5 SMARCA5 SMCHD1 SMDT1 SMIM20 SMS SNAP29 SNF8 SNRK SNRPD2 SNRPN SNU13 SNX2 SNX6 SOCS3 SP110 SPATA2L SPCS3 SPOCK2 SRGN SRM SRP14 SRRM1 SRRT SRSF2 SRSF5 SRSF7 SRSF9 SS18L2 SSR2 SSR4 STAG2 STAMBPL1 STARD7 STK17A STK4 STOM STOML2 STRBP STT3B STX11 STX4 STX5 STX8 SUB1 SUCO SUMF2 SUPT3H SVIP SYAP1 SYF2 SYPL1 SZRD1 TAF10 TAF3 TAF9 TAGAP TAGLN2 TANK TAX1BP1 TBC1D2B TBCC TBPL1 TC2N TCF7 TECR TENT5C TERF2IP TFAM TFDP1 TFIP11 TGFBR2 TGIF1 TGS1 THEMIS TIGAR TIGIT TIMCC TIMM22 TLE3 TM2D3 TM9SF3 TMA7 TMEM140 TMEM167B TMEM179B TMEM243 TMEM259 TMEM33 TMEM39A TMEM43 TMEM50A TMEM70 TMSB4X TNIP3 TOMM20 TOMM7 TOX TP53BP2 TP53INP2 TP53RK TPRG1 TRAF4 TRAM1 TRAPPC10 TRAPPC4 TRAT1 TRIM39 TRIR TRMO TRMT10C TRMT112 TSG101 TTC39B TTC39C TUBA1B TUBA4A TUBB2A TUBB4B TUSC2 TUT4 TXLNG UBA52 UBALD2 UBB UBC UBE2A UBE2B UBE2D1 UBE2D3 UBE2E3 UBE2L6 UBE2S UBE3A UBL3 UBL5 UBR1 UBXN1 UFSP2 UNC50 USE1 USP11 USP15 UTP11 UTRN VAMP2 VAPA VDAC3 VIM VNN2 VPS28 VPS37B WBP11 WDR33 WDR48 WIPF1 WNK1 WSB1 WTAP WWP1 XAB2 XPC YBX3 YIPF5 YPEL3 YPEL5 YWHAB YWHAE YWHAZ ZBTB1 ZBTB20 ZBTB21 ZBTB32 ZC3H15 ZC3H6 ZEB2 ZFAND1 ZFAND6 ZFP36 ZMYND11 ZNF148 ZNF184 ZNF331 ZNF428 ZNF644 ZNF689 ZNF706 ZNRD2 ZPR1

Column: mmc2.xlsx-CD8HSP-names
Genes (937): ABHD14A ABHD16A ABHD3 ACACA ACHE ACOT4 ACOT8 ACOX1 ACSL6 ACTA2 ACTRT3 ACYP1 ADAM17 ADM ADRB2 AGGF1 AGO3 AHSA1 AIG1 ALKBH3 AMD1 ANKRD10 ANKRD12 ANKRD26 ANKRD34A ANKRD37 ANKS1B ANP32E ANTKMT ANXA1 ANXA2R APOBEC3C APOBEC3G APOE APOL3 APOLD1 APPBP2 ARG2 ARHGAP12 ARHGAP26 ARHGAP4 ARHGAP45 ARHGEF2 ARL2 ARL4A ARL4D ARL6IP1 ARRDC3 ATF3 ATF4 ATG2A ATG4C ATOSA ATP13A1 ATP1B1 ATP2A2 ATXN7L1 AVPI1 AZIN1 B3GNT2 B3GNT5 BAG2 BAG3 BAG6 BAZ1A BAZ2A BBC3 BCAS2 BCL10 BCL2 BCL2A1 BDH2 BEX2 BEX5 BICD1 BICDL1 BIRC3 BLVRA BORCS6 BPGM BRD2 BRD9 BST2 BTG1 BTG2 BTG3 BTN2A2 BTN3A2 C12orf57 C12orf76 C15orf40 C17orf67 C1QA C1QB C1QC C1orf162 C1orf35 C1orf52 C21orf91 C2orf69 CACYBP CAND1 CARD16 CASP1 CASP6 CBFA2T2 CBR1 CBX3 CCDC112 CCDC117 CCDC138 CCDC28B CCDC59 CCDC61 CCDC66 CCDC71L CCDC85B CCL3 CCL3L1 CCL4 CCL4L2 CCNL1 CCR7 CCT4 CCT5 CD14 CD200R1 CD27 CD48 CD68 CD69 CD70 CD83 CDADC1 CDC14A CDC42EP3 CDK17 CDKN1A CDKN2C CENPV CERS6 CFL2 CGAS CHCHD10 CHCHD7 CHD2 CHD9 CHLSN CHMP1B CHMP5 CHORDC1 CIAO2A CISD3 CISH CITED2 CITED4 CKS2 CLDND1 CLEC2B CLK1 CLK4 CLN8 CMC1 CNN2 CNP COA1 COA5 COASY COPS7B COQ10B CORO1B COX17 COXFA4L3 CREB1 CREG1 CRTAM CSF1 CSF2 CSKMT CSRNP1 CST3 CSTB CTNNAL1 CTSL CXCL8 CYB5A CYCS CYTIP DAPK3 DBP DCAF12 DCAF5 DDAH2 DDIT3 DDIT4L DDX3Y DDX42 DDX5 DDX55 DEDD2 DENND2D DESI1 DFFB DHCR7 DHRS7B DIMT1 DKK3 DNAJA1 DNAJA4 DNAJB1 DNAJB2 DNAJB4 DNAJC25 DNAJC27 DNAJC4 DOCK8 DOK2 DRAM2 DTHD1 DTNBP1 DTYMK DUSP1 DUSP10 DUSP2 DUSP6 DUSP8 DVL2 DYNLL1 DYNLT3 EBAG9 EDARADD EEIG1 EGR1 EGR2 EGR3 EGR4 EHD4 EIF1 EIF1AD EIF1AY EIF2AK2 EIF2AK3 EIF4A2 EIF4A3 EIF5 ELMOD2 ELOVL4 ELP2 ELP3 EML2 ENO2 EOMES EPOR EPSTI1 ERF ERN1 ERO1B ESD ETFDH ETV3 EVI2B EXOSC4 EXOSC8 FAM110A FAM111A FAM228B FAM241A FAM24B FAM53C FAR1 FASLG FBXL12 FBXL4 FBXO3 FBXO32 FCER1G FCMR FGFR1OP2 FKBP4 FLOT1 FLYWCH1 FOS FOSB FOSL1 FOXN2 FOXO4 FOXP1 FRA10AC1 FRMD8 FTL FUS FYB1 FYCO1 FYRD1 G0S2 GAA GABARAPL2 GADD45A GADD45B GADD45G GATA3 GBP1 GBP3 GBP5 GCLC GCLM GCNT1 GEM GIMAP1 GIMAP4 GIMAP7 GLA GLRX2 GLUL GOLPH3L GPALPP1 GPATCH3 GPM6B GPN1 GPN3 GPR18 GPR183 GPX1 GRAMD1A GSTT1 GTF2H1 GTF2H5 GUF1 GZMK H2AC6 H2AX H2AZ1 H2BC11 H2BC12 H2BC15 H3-3B H3-5 H3C4 HABP4 HAX1 HDIP1 HERC3 HERC5 HES4 HES6 HEXIM1 HIBCH HINT3 HIVEP2 HLA-DMB HMCES HMGA1 HMOX1 HNRNPA0 HNRNPH2 HNRNPU HOOK2 HOXB2 HSBP1L1 HSCB HSD17B7 HSP90AA1 HSP90AB1 HSPA1A HSPA1B HSPA1L HSPA2 HSPA4 HSPA6 HSPA8 HSPB1 HSPD1 HSPE1 HSPH1 ICAM1 ICAM2 ICE2 ICOS ID1 ID2 ID3 IER2 IER3 IER5 IER5L IFI27 IFI44 IFI44L IFIT1 IFIT2 IFIT3 IFNG IFRD1 IFT27 IL10 IL15 IL16 IL18BP IL23A ING1 INO80B INPP4B INSIG1 INTS14 IRF1 IRF2 IRF4 IRF7 ISCA2 ISG15 ITM2C JAKMIP2 JHY JKAMP JUN JUNB JUND KAT5 KATNBL1 KCNA3 KDM7A KGD4 KIAA0040 KIF2A KIFAP3 KLF10 KLF12 KLF2 KLF4 KLF5 KLF6 KLF9 KPNA2 KRABD4 KRAS KRCC1 KRT14 KRT18 L3HYPDH LACTB2 LATS1 LCK LDLR LDLRAP1 LEF1 LGALS1 LGALS9 LIPA LMNA LMOD3 LPAR5 LPAR6 LRIF1 LRRC23 LRRC61 LTB LYAR LYSMD2 MACIR MAD1L1 MAP1LC3B MAP1LC3B2 MAP7D1 MARCKSL1 MBOAT7 MCM9 MCTS1 MDM2 MEAF6 MEPCE METTL16 METTL23 METTL5 METTL8 MGAT2 MGME1 MICA MID1IP1 MKKS MLH3 MLKL MLLT11 MLLT3 MMD MNDA MOB4 MORF4L2 MOSPD2 MPHOSPH8 MPZL1 MPZL3 MR1 MRNIP MRPL14 MRPL17 MRPL18 MRPL24 MRPS31 MRPS33 MRPS6 MS4A1 MS4A6A MSH6 MSMO1 MT-ND2 MT1F MT1X MTAP MTCH2 MTFMT MTIF3 MTMR12 MTRES1 MTREX MTX2 MUC12 MVB12A MX1 MX2 MXD1 MYADM MYBL1 MYC MYLIP MYO19 NABP1 NAF1 NCOA2 NCOR1 NDUFA2 NDUFAF1 NDUFAF4 NDUFS4 NECAP1 NEU1 NFATC1 NFE2L3 NFKB2 NFKBIA NFKBIB NFKBID NFKBIE NFKBIZ NFYB NHERF1 NHLRC3 NIF3L1 NKRF NKTR NMB NOP10 NOP58 NPC2 NR2C1 NR4A1 NR4A2 NRROS NSUN6 NT5C NT5C3A NUCB2 NUDC NUTF2 NXF1 NXPH4 NXT1 OAS1 OAT OFD1 OMA1 ORMDL2 OSM PAFAH1B3 PARP10 PARP15 PASK PCED1B PDE4DIP PDK3 PDLIM1 PDLIM2 PEA15 PEX2 PEX39 PGGHG PGRMC1 PHF13 PHF14 PHLDA2 PHYH PIM3 PLAAT2 PLAAT4 PLAUR PLEK PLEKHF2 PLEKHO1 PLEKHO2 PLIN2 PLK3 PLP2 PLSCR1 PMAIP1 PNMA1 PNRC1 POLG2 POLR1H POLR2A POLR2B POLR2M POLR3D POLR3GL POMC POT1 POU2F2 POU3F1 PPID PPIL3 PPM1K PPP1R10 PPP1R14B PPP1R15A PPP1R15B PPP1R18 PPP1R2 PPP1R35 PRDX1 PREPL PRIMPOL PRKD2 PRKRA PRMT9 PRNP PRR13 PRR7 PRRG4 PTGDR PTGES3 PTP4A1 PTPN6 PTS PUS3 PXMP2 QTRT1 RAB27B RAB33A RAB3A RAB4B RABEP2 RANGAP1 RASD1 RASGEF1B RASSF1 RASSF7 RBM14 RBM15 RBM8A RBMXL1 RC3H1 RCAN2 RCHY1 RCL1 RCSD1 RELT REV1 REX1BD RGCC RGS14 RGS16 RGS2 RGS3 RHEBL1 RHOB RIGI RILPL2 RIPK2 RLN2 RNASE6 RND1 RNF146 RNF5 RNFT1 RPL39 RPP21 RPS29 RPS4Y1 RRAD RSRC2 RSRP1 RTCA RTKN2 RTL8C RUBCN S100A10 S100PBP SACK1D SAMD3 SAP18 SAP30 SAT1 SBDS SCAF4 SCAMP1 SCAMP3 SCAMP4 SCAPER SCOC SCYL1 SDCCAG8 SDE2 SDHAF3 SEC24C SELENOM SELENOW SEMA7A SERPINB6 SERPINH1 SERTAD1 SERTAD3 SESN2 SETD5 SFR1 SGK1 SH2D1A SH3BP5 SHFL SHISAL2A SIK1 SIN3A SIRT1 SIRT6 SIT1 SLAMF1 SLAMF6 SLAMF7 SLC16A1 SLC1A5 SLC20A1 SLC25A1 SLC25A4 SLC25A5 SLC26A11 SLC2A3 SLC35B3 SLC37A1 SLC38A2 SLC4A7 SLC6A6 SLF1 SMARCD3 SNAP23 SNAPC1 SNAPIN SNTB1 SOCS1 SOCS3 SOD1 SOD2 SP110 SPATA13 SPATS2 SPATS2L SPG7 SPINT2 SPNS3 SPP1 SPSB1 SQSTM1 SRFBP1 SRRT SRSF3 SRSF5 SRSF7 SS18L1 STAT3 STIP1 STK17A STK38L STX11 STYXL1 SUSD3 SWAP70 SWI5 SYNJ2BP SYNRG TACO1 TAF1D TAF7 TAGAP TARBP1 TARBP2 TBX21 TC2N TCEAL3 TCEAL9 TCF7 TCP1 TENT5A TFRC TGDS THEMIS THOC3 THUMPD3 TIAL1 TIFA TIMP1 TIPE2 TLE4 TM2D1 TM9SF1 TMEM106B TMEM141 TMEM161B TMEM187 TMEM41B TMEM42 TMEM63A TMEM71 TMPO TNF TNFAIP3 TNFAIP8 TNFRSF12A TNFRSF9 TNFSF14 TNFSF9 TNIP3 TNRC6C TOB1 TOB2 TOPORS TPD52 TPR TPRG1 TRA2A TRA2B TRADD TRAF3IP3 TRAF5 TRAFD1 TRAP1 TRDMT1 TRIB1 TRIM13 TRIM38 TRIM4 TRIM8 TRMT112 TSC22D1 TSEN34 TSLIG3A TSPYL1 TSPYL2 TSPYL4 TTC13 TTC32 TUBA1A TUBA1B TUBA1C TUBB2A TUBB4B TUT7 TXNIP TYMP TYSND1 UBASH3A UBB UBC UBE2S UFL1 UGCG ULBP2 UMAD1 UPF2 UPF3A UPF3B USP35 USP38 USP42 USPL1 UTP6 UTY VNN2 VPS29 VPS35L VPS72 VRK3 VSIR VTI1A WDR45B WDR5 WEE1 WSB1 XAF1 XPO1 YDJC YIPF4 YPEL2 YWHAG YWHAH ZBED11 ZBTB10 ZBTB20 ZBTB35 ZC3H11A ZC3H12A ZC3H12D ZCCHC2 ZCCHC4 ZDHHC2 ZFAND2A ZFAND3 ZFAND5 ZFP36 ZFP36L1 ZKSCAN5 ZMYM5 ZNF10 ZNF143 ZNF184 ZNF274 ZNF277 ZNF296 ZNF326 ZNF331 ZNF346 ZNF394 ZNF429 ZNF480 ZNF571 ZNF655 ZNF669 ZNF670 ZNF684 ZNF823 ZNF846 ZZZ3

Column: mmc2.xlsx-CD8MAIT-names
Genes (971): ABCB1 ABCF1 ABHD14B ABLIM1 ABRACL ACAT1 ACTR2 AGPAT5 AIF1 AKAP17A AKAP9 AKIRIN1 ALDOA ALG13 ALKBH5 AMD1 AMZ2 ANKRD12 ANKRD28 ANP32B ANXA1 ANXA2R ANXA7 APBA2 APRT AQP3 ARCN1 AREG ARF4 ARF5 ARF6 ARHGAP15 ARHGAP5 ARHGDIA ARHGDIB ARHGEF1 ARHGEF7 ARID4B ARID5A ARL4A ARLN ARMH1 ARRDC2 ATF7IP2 ATP1A1 ATP2B1 ATP5MG ATP5PO ATP6AP2 ATP6V0E1 ATP6V1G1 ATRX B9D2 BAZ1A BBX BCAS2 BCLAF1 BEX2 BEX4 BEX5 BHLHE40 BIK BIRC2 BIRC3 BLMH BLOC1S2 BMS1 BNIP2 BRWD1 BTF3 BTF3L4 BTG1 BTG2 C11orf58 C19orf53 C1QBP C1orf162 C3AR1 CA2 CALM1 CALM2 CAMK4 CAMLG CAPG CAPZA1 CAST CCDC107 CCDC186 CCDC47 CCDC66 CCDC85B CCDC88C CCL20 CCND3 CCNH CCNI CCNL1 CCR6 CCR7 CD28 CD37 CD44 CD46 CD48 CD53 CD55 CD59 CD6 CD69 CD7 CD83 CD8A CDC14A CDC37 CDC37L1 CDC42EP3 CDC42SE2 CDK5RAP1 CDKN1A CDKN1B CDKN2AIP CDV3 CEBPB CEBPD CELF2 CERK CFAP36 CHCHD2 CHCHD7 CHD1 CHD7 CHD9 CHIC2 CHID1 CHLSN CHMP2B CHRAC1 CIB1 CIRBP CITED2 CLINT1 CLNS1A CMPK1 CMSS1 CMTM7 CNBP CNOT10 CNOT6L CNOT7 COMMD6 COMMD7 COPS3 CORO7 COX14 COX19 COX4I1 COX7A2 COX7A2L COX7C CREM CRLF3 CSDE1 CSKMT CSNK1D CSNK1G3 CSRNP1 CTDNEP1 CTH CTSA CTSH CUTA CWC15 CWC22 CXCR4 CYCS CYRIB CYTIP DARS1 DAZAP2 DCTN6 DDIT4 DDX18 DDX21 DDX24 DDX3X DDX5 DECR1 DEGS1 DGCR6L DHRS7 DHRSX DLD DNAJA2 DNAJB6 DNAJB9 DNAJC15 DNAJC2 DNAJC9 DPM1 DPP4 DUSP1 DUSP10 DYNLT1 DYNLT3 ECH1 EDF1 EEF1A1 EEF1B2 EEF1D EEF1G EEF2 EEIG1 EIF1 EIF1AX EIF1B EIF2A EIF3A EIF3D EIF3E EIF3F EIF3G EIF3H EIF3K EIF3L EIF3M EIF4A1 EIF4A3 EIF4B EIF4G2 EIF5A EIF5AL1 ELL2 ELOC ELOVL5 EMB EMC3 EMC7 EML4 EMP3 ENO1 ENY2 EPC1 EPRS1 ERGIC2 ERH ERN1 ERO1A ERP29 ESD ETF1 ETFRF1 ETS1 EVI2A EZR FAM107B FAM177A1 FAM241A FAM43A FAU FBL FBXL3 FBXO32 FCMR FDX1 FKBP11 FKBP5 FOS FOSB FTH1 FTL FUNDC2 FURIN FXYD5 FYN G3BP2 GABARAPL1 GADD45A GADD45B GCHFR GGPS1 GHITM GLIPR1 GLO1 GLRX5 GLUL GMCL1 GNL1 GNL3 GNPDA1 GOSR1 GPBP1 GPCPD1 GPR171 GPR18 GPR183 GPR65 GPX1 GRAP2 GRPEL1 GSPT1 GSTK1 GSTO1 GTF2B GTF3A GYG1 GYPC H2AZ1 H3-3A H4C3 HADHA HAUS3 HELZ HERPUD1 HINT1 HNRNPA0 HNRNPA1 HNRNPDL HNRNPH1 HNRNPK HNRNPM HNRNPU HNRNPUL1 HOPX HPCAL1 HPGD HSD17B11 HSPA5 HSPA8 HSPA9 HUS1 ID1 ID2 IDI1 IDS IER2 IFITM1 IFITM2 IFNAR1 IFNGR1 IL12RB1 IL18R1 IL18RAP IL2 IL23A IL4I1 IL6ST IL7R ILF2 IMPDH2 ING2 ISCA1 ISCU ISG20 ITGAE ITK ITM2B JAGN1 JAK1 JAML JMJD1C JMJD6 JUNB JUND KARS1 KAT6B KCTD20 KDM6B KDSR KHDRBS1 KIF13B KIF5B KLF2 KLF3 KLF6 KLRB1 KLRC1 KMT2C KMT2E LAMP1 LAP3 LAPTM4A LAPTM5 LDHA LDHB LDLRAD4 LEF1 LEPROTL1 LGALS3 LIMS1 LITAF LMAN1 LMNA LRRFIP1 LSR LST1 LTAP1 LTB LUZP1 LYAR LYSMD3 MAFF MAGOH MANF MAP1LC3B MAP2K1 MAP3K13 MAP4K5 MAP7D1 MAPRE1 MARCKSL1 MATR3 MBNL1 MBP MCL1 MCUB MECP2 MED10 MED28 MED30 MEI1 MESD METAP2 METTL21A METTL9 MGAT4A MID1IP1 MIF MKRN1 MMD MORF4L1 MPC2 MPP7 MRFAP1 MRPL14 MRPL21 MRPL23 MRPL32 MRPS15 MSN MT-CO3 MT-ND1 MT-ND2 MT-ND3 MT-ND4L MT-ND5 MT-ND6 MT2A MTDH MTIF2 MX2 MXI1 MYADM MYBL1 MYC MYH9 MYLIP MZT2B N4BP2L2 NACA NAE1 NANS NAP1L1 NARS1 NASP NBEAL1 NCK1 NCR3 NDFIP1 NDUFA10 NDUFA5 NDUFAF3 NDUFS5 NDUFV2 NFE2L2 NFKB1 NFKBIA NFKBIZ NIBAN1 NKAP NME1-NME2 NMRK1 NOAZFP NOC2L NONO NOP53 NOSIP NPM1 NPM3 NR3C1 NR4A3 NSMCE3 NUCLEOLIN NUDT15 NUFIP2 NUS1 NXT1 OCIAD1 OCIAD2 ODF2L OGT ORAI2 ORMDL1 OSBPL8 OSTF1 OTULINL P2RX5 P2RY10 P2RY14 P2RY8 PABPC1 PABPC4 PAFAH1B1 PAK2 PAPOLA PARP8 PBX4 PBXIP1 PCBP1 PCBP2 PCF11 PCMTD1 PCNP PDCD2 PDCD4 PDE4B PDHB PDIA3 PEBP1 PER1 PERP PFDN5 PFKFB3 PGK1 PHF20 PIAS1 PIK3IP1 PIK3R1 PIM1 PIM2 PIP4K2A PITPNC1 PLAC8 PLEKHB2 PLIN2 PLK3 PLP2 PLPBP PMEPA1 PNP PNRC1 PNRC2 POLE4 POLR1F POLR2C POLR2J POLR2K PPA1 PPDPF PPIL4 PPM1K PPP1CB PPP1R10 PPP1R11 PPP1R14B PPP1R15A PPP1R2 PPP2R5A PPP4R3A PPP4R3B PPP6C PPT1 PRDX1 PRDX2 PRKAA1 PRKACB PRKAR1A PRKCH PRKDC PRMT9 PRNP PRR5 PRXL2C PSMD3 PSMD6 PSMD7 PTGER2 PTGER4 PTGES3 PTMA PTP4A1 PTPN1 PTPRC PWP1 PYURF R3HDM4 RAB18 RAB1A RAB22A RAB28 RAB2A RAB5A RAB5C RAB6A RAB9A RACK1 RAN RAP1A RASA2 RASA3 RASSF5 RBIS RBM3 RBM7 RBM8A RBMS1 RBMX RCAN3 RDH14 REL RELB RETREG1 RETREG2 RGCC RGS1 RGS10 RHOC RHOG RHOH RIOK2 RNF125 RNF138 RNF139 RNF166 RNH1 RNMT RORA RPL10 RPL10A RPL11 RPL12 RPL13 RPL13A RPL14 RPL15 RPL17 RPL18 RPL18A RPL19 RPL21 RPL22 RPL22L1 RPL23 RPL23A RPL24 RPL26 RPL27 RPL27A RPL28 RPL29 RPL3 RPL30 RPL31 RPL32 RPL34 RPL35 RPL35A RPL36 RPL36A RPL36AL RPL37 RPL37A RPL38 RPL39 RPL4 RPL41 RPL5 RPL6 RPL7 RPL7A RPL8 RPL9 RPLP0 RPLP1 RPLP2 RPS10 RPS11 RPS12 RPS13 RPS14 RPS15 RPS15A RPS16 RPS18 RPS19 RPS2 RPS20 RPS21 RPS23 RPS24 RPS25 RPS26 RPS27 RPS27A RPS28 RPS29 RPS3 RPS3A RPS4X RPS4Y1 RPS5 RPS6 RPS7 RPS8 RPS9 RPSA RPSA2 RSL1D1 RSL24D1 RTN4 RTRAF S100A10 S100A11 S100A4 S100A6 S100B S1PR4 SAFB SAFB2 SAMSN1 SAP18 SAR1A SARAF SATB1 SBDS SC5D SCAF11 SCML1 SCML4 SDCBP SEC14L1 SEC61B SEC62 SECISBP2L SELENOK SELENOS SELENOT SELL SERBP1 SERP1 SERPINB9 SERTAD1 SESN1 SESN3 SET SF1 SF3B1 SF3B2 SF3B5 SFMBT1 SFPQ SH2D3A SH3YL1 SKIL SKP1 SLAIN2 SLBP SLC16A3 SLC1A5 SLC25A3 SLC25A4 SLC25A5 SLC25A6 SLC2A3 SLC39A8 SLC3A2 SLC44A2 SLC4A10 SLC66A3 SLC71A1 SLC7A5 SMAP2 SMCHD1 SMDT1 SMIM26 SNAPC1 SNRK SNRNP35 SNRPB2 SNRPD2 SNRPF SNRPG SNRPN SNU13 SNX2 SNX3 SNX9 SOAT1 SOCS1 SOCS3 SOD2 SON SORL1 SPART SPCS1 SPOCK2 SPRY1 SPTSSA SRGN SRI SRP19 SRP54 SRP9 SRRM1 SRSF2 SRSF5 SRSF9 SSB SSR2 SSR4 SSU72 ST3GAL1 STAT4 STAU1 STK17A STK4 STRAP STT3B STX5 SUCLG2 SURF4 SVIP SYNCRIP SYNE2 SYPL1 SYS1 SYTL2 SYTL3 TAF1D TAF9 TAGAP TAGLN2 TBCA TC2N TCEAL8 TCP1 TCP11L2 TESPA1 TFG TGFB1 TGIF1 TIFA TIMP1 TINF2 TIPARP TLE1 TLE5 TLK1 TM9SF3 TMBIM6 TMED10 TMED2 TMED9 TMEM123 TMEM14B TMEM170A TMEM205 TMEM230 TMEM243 TMEM59 TMEM68 TMEM71 TMEM87A TMF1 TMIGD2 TNFAIP3 TNFAIP8 TNFRSF12A TNFRSF25 TNIP1 TNIP2 TNRC6B TOMM22 TOMM5 TOMM7 TP53BP2 TPD52 TPI1 TPT1 TRAM1 TRAPPC6A TRMO TRMT10C TRMT11 TSC22D3 TSN TSPYL2 TSTD1 TTC19 TTC3 TTC39C TUBA1A TUBA1B TUBB2A TUBD1 TUFM TXK TXLNG TXNDC12 TXNDC17 TXNIP U2AF1 UAP1 UBA52 UBAP1 UBE2A UBE2D1 UBE2D3 UBE2G1 UBE2K UBE2S UBE2V2 UBL3 UBQLN1 UGP2 UPP1 UQCRB UQCRFS1 UQCRH USP3 USP36 USP53 UTP11 UXT VAMP2 VAPA VDAC1 VIM VPS13A WBP11 WDR74 WSB1 WTAP XBP1 XRCC5 XRCC6 XRN1 YBX1 YBX3 YIPF5 YPEL5 YTHDC1 YTHDF2 YWHAQ YWHAZ ZBED6 ZBTB16 ZBTB35 ZC3H15 ZFAND1 ZFAND5 ZFP36 ZFP36L2 ZMAT2 ZNF207 ZNF24 ZNF267 ZNF331 ZNF394 ZNF622 ZNF770 ZNF90
